Paper: PMC3113590
Gene lists read by software from the paper's tables and supplementary files (Rummagene). Names were converted to human gene symbols, whatever the organism studied; row order is not kept.

Column: supp_gkr173_Supplementary_Table_S2.xls-Sheet1-Unnamed_1
Caption: Supplementary Data
Genes (58): AHR, ARID5B, BACH2, BCL6, BPTF, CEBPA, CEBPD, CEBPG, CREB1, DDIT3, DEAF1, EGR1, ETS1, FOXJ2, GLI1, GTF3A, HIC1, HLF, HMGA1, HNF1A, HNF4A, HOXA5, HSF1, LHX3, MAZ, MEIS1, MYOD1, NF1, NFE2L1, NKX2-5, PAX2, PAX3, PAX4, PAX5, PAX6, PAX8, PEBP1, PLXNA2, POU1F1, POU6F1, PPARA, RBPJ, REPIN1, RFX1, SMAD3, SOAT1, SOX9, SP1, SRY, TEAD2, VDR, VENTX, WT1, YY1, ZBTB14, ZBTB7B, ZNF143, ZNF354C
